Gene lists read by software from the paper's tables and supplementary files (Rummagene). Names were converted to human gene symbols, whatever the organism studied; row order is not kept.

Genes (5): GBA2 PPP1R15A SOD1 FUS HSPB8
Column: biomolecules-14-01324.nxml-Table_1-Target

Paper: PMC11506292
